Paper: PMC2942038
Source: Rummagene, which extracts columns of genes from supplementary tables. Genes are given as human symbols even where the study used another organism, and not in the table's order.

Column: evq037.nxml--Ensembl_Gene_ID
Caption: DA blocks nearby are an interesting set of candidates for functional divergence in Hominini (**table 4**)  Genes Near Accelerated DA BlocksAKR1C1LYZL1FOLH1OR4A47, OR4A4POR51A2OR51A4OR52I2TRIM64PRH2RANSLC2A14ACOT1HERC2P2, HERC2P3HP,HPRPDPK1CSHL1USP32CGB5CGB7OR7D4SIGLECP16SSX5SSX9ZXDA
Genes (22): CYP4Z1, ACER2, ZNG1B, RHD, IFNA21, GPR3, UGT2B28, NAMPT, FOXD4L3, PRAMEF6, UGT2B11, CCDC74B, RGPD2, OR5K1, PPP1R2, CCDC74A, PLG, MZT2A, FCGR2B, CYP4A22, ANKRD18B, KIF26B

Column: evq037.nxml--Symbol
Genes (23): CYP4Z1, PPP1R2, CYP4A22, PRAMEF6, FOXD4L3, GPR3, KIF26B, ZNG1B, OR5K1, PLG, CCDC74A, NAMPT, RHD, ACER2, IFNA21, CCDC74B, RGPD2, FCGR2B, PRAMEF5, ANKRD18B, UGT2B28, PRAMEF11, MZT2A

Column: evq037.nxml--Ensembl_Gene_ID_1; evq037.nxml--Symbol_1
Genes (20): TRIM64, CGB5, SIGLEC16, ACOT1, OR51A4, SLC2A14, RAN, SSX5, USP32, FOLH1, AKR1C1, LYZL1, OR52I2, PRH2, OR51A2, ZXDA, CGB7, CSHL1, PDPK1, OR7D4
